Paper: PMC3599049
Source: Rummagene, which extracts columns of genes from supplementary tables. Genes are given as human symbols even where the study used another organism, and not in the table's order.

Column: 1471-2164-14-122-S1.xls-Sheet1-Unnamed_5
Caption: for the precise target gene bodies of experimentally verified catalog of human gene enhancers [**1**]  Additional file 1: Table S1Evidences for CNE-enhancer and Target gene Association  Click here for file
Genes (105): TCF12, SHOX2, SP3, IRX4, FEZF2, IRX6, SNX10, LMO3, LHX1, NFIA, PRDM16, DMRT3, ZFPM2, FOXP2, POU3F2, NR2F1, EN2, OTUD6B, EMX2, SOX21, ROBO1, OSR1, GLI3, MEIS2, PAX6, EBF3, HIC1, SMAD2, SOX6, PBX3, ZFHX3, DACH1, PPP2R2D, OPA1, PTCH1, CADPS, ZNF521, RB1CC1, BCL11A, DPYD, UNCX, IGF1, POLA1, TBX3, ADK, PLEKHA7, ZEB2, SOX11, TSHZ1, LMO1, DPY19L1, MAF, POU2F1, AUTS2, EXOC1, TFAP2B, SALL3, LMO4, FAF1, SH3GL2, NEUROD6, NBEA, TSHZ3, ZNF423, HNRNPA3, SOX2, PLOD2, SYT4, CRHBP, SLC4A3, FGF13, OTX1, SP8, SHH, PARP8, GPR26, PRKACB, ZNF532, GBX2, HHIP, TFAP2A, PITX2, PBX1, ABRAXAS1, NEK7, GSX1, AGTR1, EBF1, ETV1, FOXF1, FOXG1, HMX2, TRPS1, FOXD3, ATP9B, CNTLN, ST3GAL5, ZNF503, ISL1, GSX2, ZNF536, GPR85, TWIST1, ACVR1, UBASH3B
